Paper: PMC11640963
Source: Rummagene, which extracts columns of genes from supplementary tables. Genes are given as human symbols even where the study used another organism, and not in the table's order.

Column: ijms-25-12635.nxml-Table_1-Gene
Genes (7): TH, SNCA, SOD1, SLC2A4, CAT, SLC2A3, GPX1
